Paper: PMC10261013
Source: Rummagene, which extracts columns of genes from supplementary tables. Genes are given as human symbols even where the study used another organism, and not in the table's order.

Column: 41467_2023_39051_MOESM3_ESM.xlsx-Fig_5-Unnamed_12
Genes (359): AAK1, ABL2, ACVR1, ACVR1B, ACVR2A, ACVR2B, ACVRL1, AKT1, AKT2, AKT3, ALK, ANKK1, AURKA, AURKB, AURKC, AXL, BLK, BMP2K, BMPR1A, BMPR1B, BMPR2, BMX, BRAF, BRSK1, BRSK2, BTK, BUB1, CAMK1, CAMK1D, CAMK1G, CAMK2A, CAMK2B, CAMK2D, CAMK2G, CAMK4, CAMKK1, CAMKK2, CASK, CDC42BPA, CDC42BPB, CDC42BPG, CDK11A, CDK11B, CDK13, CDK14, CDK15, CDK16, CDK17, CDK18, CDK2, CDK3, CDK4, CDK5, CDK7, CDK8, CDK9, CDKL1, CDKL2, CDKL3, CDKL5, CHEK1, CHEK2, CHUK, CILK1, CIT, CLK1, CLK2, CLK3, CLK4, COQ8A, COQ8B, CSF1R, CSK, CSNK1A1, CSNK1A1L, CSNK1D, CSNK1E, CSNK1G1, CSNK1G2, CSNK1G3, CSNK2A1, CSNK2A2, DAPK1, DAPK2, DAPK3, DCLK1, DCLK2, DCLK3, DDR1, DDR2, DMPK, DSTYK, DYRK1A, DYRK1B, DYRK2, EGFR, EIF2AK1, EIF2AK2, EPHA1, EPHA2, EPHA3, EPHA4, EPHA5, EPHA6, EPHA7, EPHA8, EPHB1, EPHB2, EPHB3, EPHB4, EPHB6, ERBB2, ERBB3, ERBB4, ERN1, FER, FES, FGFR1, FGFR2, FGFR3, FGFR4, FGR, FLT1, FLT3, FLT4, FRK, FYN, GAK, GRK1, GRK2, GRK3, GRK4, GRK7, GSK3A, GSK3B, HASPIN, HCK, HIPK1, HIPK2, HIPK3, HIPK4, HUNK, IGF1R, IKBKB, IKBKE, INSR, INSRR, IRAK1, IRAK3, IRAK4, ITK, KDR, KIT, LATS1, LATS2, LCK, LIMK1, LIMK2, LRRK2, LTK, LYN, MAK, MAP2K1, MAP2K2, MAP2K3, MAP2K4, MAP2K5, MAP2K6, MAP2K7, MAP3K1, MAP3K10, MAP3K11, MAP3K13, MAP3K15, MAP3K19, MAP3K2, MAP3K20, MAP3K3, MAP3K4, MAP3K5, MAP3K6, MAP3K9, MAP4K1, MAP4K2, MAP4K3, MAP4K4, MAP4K5, MAPK1, MAPK10, MAPK15, MAPK3, MAPK7, MAPK8, MAPK9, MAPKAPK2, MAPKAPK5, MARK1, MARK2, MARK3, MARK4, MAST1, MATK, MELK, MERTK, MET, MINK1, MKNK1, MKNK2, MST1, MST1R, MTOR, MUSK, MYLK, MYLK2, MYLK4, MYO3A, MYO3B, NEK1, NEK10, NEK11, NEK2, NEK3, NEK4, NEK5, NEK6, NEK7, NEK9, NIM1K, NLK, NTRK1, NTRK2, NTRK3, NUAK1, NUAK2, OSR1, PAK1, PAK2, PAK3, PAK4, PAK5, PAK6, PDGFRA, PDGFRB, PDPK1, PHKG1, PHKG2, PI4KB, PIK3C2B, PIK3C2G, PIK3C3, PIK3CA, PIK3CB, PIK3CD, PIK3CG, PIKFYVE, PIM1, PIM2, PIM3, PIP4K2B, PIP4K2C, PIP5K1A, PIP5K1C, PKMYT1, PKN1, PKN2, PLK1, PLK2, PLK3, PLK4, PRKCD, PRKCE, PRKCH, PRKCI, PRKCQ, PRKD1, PRKD2, PRKD3, PRKG1, PRKG2, PRKX, PTK2, PTK2B, PTK6, RAF1, RET, RIOK1, RIOK2, RIOK3, RIPK1, RIPK2, RIPK4, ROCK1, ROCK2, ROS1, RPS6KB1, SBK1, SGK1, SGK2, SGK3, SIK2, SIK3, SLK, SNRK, SRC, SRMS, SRPK1, SRPK2, SRPK3, STK10, STK11, STK16, STK17A, STK17B, STK24, STK25, STK26, STK3, STK32A, STK32B, STK32C, STK33, STK35, STK36, STK38L, STK39, SYK, TAOK1, TAOK2, TAOK3, TBK1, TEC, TEK, TESK1, TGFBR1, TGFBR2, TIE1, TLK1, TLK2, TNIK, TNK1, TNK2, TNNI3K, TRPM6, TSSK1B, TSSK3, TTK, TXK, TYRO3, ULK1, ULK2, ULK3, VRK2, WEE1, WEE2, WNK1, WNK2, WNK3, WNK4, ZAP70

Column: 41467_2023_39051_MOESM3_ESM.xlsx-Fig_5-Unnamed_13
Genes (389): AAK1, ABL1, ABL2, ACVR1, ACVR1B, ACVR2A, ACVR2B, ACVRL1, AKT1, AKT2, AKT3, ALK, ANKK1, AURKA, AURKB, AURKC, AXL, BLK, BMP2K, BMPR1A, BMPR1B, BMPR2, BMX, BRAF, BRSK1, BRSK2, BTK, BUB1, CAMK1, CAMK1D, CAMK1G, CAMK2A, CAMK2B, CAMK2D, CAMK2G, CAMK4, CAMKK1, CAMKK2, CASK, CDC42BPA, CDC42BPB, CDC42BPG, CDK11A, CDK11B, CDK13, CDK14, CDK15, CDK16, CDK17, CDK18, CDK19, CDK2, CDK3, CDK4, CDK5, CDK7, CDK8, CDK9, CDKL1, CDKL2, CDKL3, CDKL5, CHEK1, CHEK2, CHUK, CILK1, CIT, CLK1, CLK2, CLK3, CLK4, COQ8A, COQ8B, CSF1R, CSK, CSNK1A1, CSNK1A1L, CSNK1D, CSNK1E, CSNK1G1, CSNK1G2, CSNK1G3, CSNK2A1, CSNK2A2, DAPK1, DAPK2, DAPK3, DCLK1, DCLK2, DCLK3, DDR1, DDR2, DMPK, DSTYK, DYRK1A, DYRK1B, DYRK2, EGFR, EIF2AK1, EIF2AK2, EIF2AK4, EPHA1, EPHA2, EPHA3, EPHA4, EPHA5, EPHA6, EPHA7, EPHA8, EPHB1, EPHB2, EPHB3, EPHB4, EPHB6, ERBB2, ERBB3, ERBB4, ERN1, FER, FES, FGFR1, FGFR2, FGFR3, FGFR4, FGR, FLT1, FLT3, FLT4, FRK, FYN, GAK, GRK1, GRK2, GRK3, GRK4, GRK7, GSK3A, GSK3B, HASPIN, HCK, HIPK1, HIPK2, HIPK3, HIPK4, HUNK, IGF1R, IKBKB, IKBKE, INSR, INSRR, IRAK1, IRAK3, IRAK4, ITK, JAK1, JAK2, JAK3, KDR, KIT, LATS1, LATS2, LCK, LIMK1, LIMK2, LRRK2, LTK, LYN, MAK, MAP2K1, MAP2K2, MAP2K3, MAP2K4, MAP2K5, MAP2K6, MAP2K7, MAP3K1, MAP3K10, MAP3K11, MAP3K12, MAP3K13, MAP3K14, MAP3K15, MAP3K19, MAP3K2, MAP3K20, MAP3K3, MAP3K4, MAP3K5, MAP3K6, MAP3K7, MAP3K9, MAP4K1, MAP4K2, MAP4K3, MAP4K4, MAP4K5, MAPK1, MAPK10, MAPK11, MAPK12, MAPK13, MAPK14, MAPK15, MAPK3, MAPK4, MAPK6, MAPK7, MAPK8, MAPK9, MAPKAPK2, MAPKAPK5, MARK1, MARK2, MARK3, MARK4, MAST1, MATK, MELK, MERTK, MET, MINK1, MKNK1, MKNK2, MST1R, MTOR, MUSK, MYLK, MYLK2, MYLK3, MYLK4, MYO3A, MYO3B, NEK1, NEK10, NEK11, NEK2, NEK3, NEK4, NEK5, NEK6, NEK7, NEK9, NLK, NTRK1, NTRK2, NTRK3, NUAK1, NUAK2, OXSR1, PAK1, PAK2, PAK3, PAK4, PAK5, PAK6, PDGFRA, PDGFRB, PDPK1, PHKG1, PHKG2, PI4KB, PIK3C2B, PIK3C2G, PIK3C3, PIK3CA, PIK3CB, PIK3CD, PIK3CG, PIKFYVE, PIM1, PIM2, PIM3, PIP4K2B, PIP4K2C, PIP5K1A, PIP5K1C, PKMYT1, PKN1, PKN2, PLK1, PLK2, PLK3, PLK4, PNCK, PRKAA1, PRKAA2, PRKACA, PRKACB, PRKCD, PRKCE, PRKCH, PRKCI, PRKCQ, PRKD1, PRKD2, PRKD3, PRKG1, PRKG2, PRKX, PRP4K, PTK2, PTK2B, PTK6, RAF1, RET, RIOK1, RIOK2, RIOK3, RIPK1, RIPK2, RIPK4, ROCK1, ROCK2, ROS1, RPS6KA1, RPS6KA2, RPS6KA3, RPS6KA4, RPS6KA5, RPS6KA6, RPS6KB1, SBK1, SGK1, SGK2, SGK3, SIK1, SIK2, SLK, SNRK, SRC, SRMS, SRPK1, SRPK2, SRPK3, STK10, STK11, STK16, STK17A, STK17B, STK24, STK25, STK26, STK3, STK32A, STK32B, STK32C, STK33, STK35, STK36, STK38, STK38L, STK39, STK4, SYK, TAOK1, TAOK2, TAOK3, TBK1, TEC, TEK, TESK1, TGFBR1, TGFBR2, TIE1, TLK1, TLK2, TNIK, TNK1, TNK2, TNNI3K, TRPM6, TSSK1B, TSSK3, TTK, TXK, TYK2, TYRO3, ULK1, ULK2, ULK3, VRK2, WEE1, WEE2, WNK1, WNK2, WNK3, WNK4, YES1, ZAP70
